Source: Rummagene, which extracts columns of genes from supplementary tables. Genes are given as human symbols even where the study used another organism, and not in the table's order.

Genes (94): UPK3B, P3R3URF, TEX35, KIFC1, CDRT4, RNF103, LRRD1, HOXB7, CCDC13, ETV5, TRABD2B, USP51, THTPA, GPR162, TRIM26, C20orf141, SPMAP2L, ARPC4, CCDC188, C8orf88, CCDC166, PCDHGA11, HOGA1, CCER2, RGL2, ZNF853, TPBGL, ZBTB22, RAD21L1, CLEC2L, ARHGEF25, HAUS5, MPC1L, CCDC169, FMN1, FREY1, PCP4L1, KCTD7, GFY, HMBS, C22orf39, CRCP, FXYD1, LSM14A, CCDC179, MRPL33, FPGT, ADSL, ARFGAP3, SCARF2, B3GALT4, PRSS58, PABPC4L, EGFL8, SALL3, TMEM150C, CIMIP7, SPATS1, MGAM, PCDHGB6, KIAA1210, TRMT9B, CHMP1B, FBXO17, CHURC1, PNMA2, FAM133B, SPESP1, CD302, EFNA4, PCDHGA6, EID1, NME1, COX19, PCDHGB7, PRSS56, ZNF475, PCDHGA10, PSMB9, RNF148, TNFSF12, LYN, ZNF865, PRKDC, CUX1, CALR3, ATP6V1E2, SMIM22, PDCD6, MEI4, TWF2, ZNF512, C4orf51, DENND11
Column: mmc4.xlsx-Cerebellum-Unnamed_20
Caption: with different developmental trajectories between human and each of the other species (Figure 6A; **Table S3**)  Table S3. Comparison of Temporal Trajectories between Human Genes and Their Orthologs in Mouse, Rat, Rabbit, and Rhesus Macaque, Related to Figures 5 and 6Trajectories were called different when the adjusted probability of the orthologs being in the same cluster is ≤ 0.05. Only genes with dynamic temporal profiles were tested for trajectory differences

Paper: PMC7610014
